Paper: PMC10320185
Source: Rummagene, which extracts columns of genes from supplementary tables. Genes are given as human symbols even where the study used another organism, and not in the table's order.

Column: gkad431_supplemental_file.pdf-4-Target_Gene_IDs; gkad431_supplemental_file.pdf-4-Target_Gene_Names
Caption: to our knowledge to incorporate gene expression profiles with single-cell resolution, as demonstrated in **Supplementary Note S1**  Click here for additional data file
Genes (17): ITGB1 LAMA2 COL6A1 LAMC1 ITGA5 COL4A1 COL1A2 COL6A3 COL4A2 THBS1 COL6A2 COL1A1 LAMC2 ITGA11 ITGB5 COL4A5 ITGA6
